Paper: PMC7439336
Source: Rummagene, which extracts columns of genes from supplementary tables. Genes are given as human symbols even where the study used another organism, and not in the table's order.

Column: JCLA-34-e23347.nxml--Genes_involved
Caption: Among the 139 samples, 36 were abnormal with chromosome karyotype. There were 1**2**  A normal CNVs detected in 12 fetuses with normal karyotypesNLRP3NLGN4XCSNK1G3VPS53, GEMIN4, RPH3AL, C17orf97, FAM101B, FAM57A, GLOD4, RNMTL1, NXNCOMT, PRODH, SLC25A1, RTN4R, SCARF2, SNAP29, TBX1, LZTR1, GP1BB, SERPIND1TUBGCP2, NIPA1, NIPA2, CYFIP1NIPA1STS
Genes (5): CSNK1G3 STS NIPA1 NLGN4X NLRP3
